Source: Rummagene, which extracts columns of genes from supplementary tables. Genes are given as human symbols even where the study used another organism, and not in the table's order.

Genes (14): APOB COL28A1 CCDC88A GP9 MIA3 MICAL2 UTP18 SNAPC1 LIG4 ATM REST CFH TRAPPC8 TRAF1
Column: ajas-31-1-13.nxml--Feature_name; ajas-31-1-13.nxml--Gene
Caption: 14 for LMC (Table 1) and gene names containing SNPs that are listed in **Table 2**  Gene name and functions of genes containing amino acid changes showing over 10 depth counts in high muscle color and low muscle color chickensAPOBATMCCDC88ACFHCOL28A1GP9LIG4MIA3MICAL2RESTSNAPC1TRAF1TRAPPC8UTP18LOC428119

Paper: PMC5756915
